Paper: PMC12243286
Gene lists read by software from the paper's tables and supplementary files (Rummagene). Names were converted to human gene symbols, whatever the organism studied; row order is not kept.

Column: 12906_2025_4967_MOESM3_ESM.xlsx-table_S3-row_names_tT
Genes (700): A4GALT, ABCC3, ABCD2, ABHD17B, ABT1, ACOXL, ACTC1, ACTL6B, ACTL7B, ADAM15, ADAM7, ADAMTS8, ADCY10, ADGRB3, ADGRF5, ADGRV1, ADH1A, ADRB1, AGBL3, AGFG2, AGR2, AGTR1, AIDA, ALDH1A2, ALDH6A1, ALDH7A1, ALG12, ALG3, ALPP, ANGPTL7, ANK2, ANKRD1, ANKRD26, ANKRD40CL, ANXA13, AP1S1, AP4E1, APEH, APLP1, APOBEC3C, APPL1, AQP4, ARC, ARHGEF12, ARID5A, ARL15, ARMCX4, ASB1, ASCL2, ASNS, ASTN1, AURKC, B3GAT1, BACE1, BAG2, BAGE, BARD1, BARX2, BATF, BCAP29, BCAT2, BIK, BMP3, BMPR1B, BPY2, BRME1, BTBD2, C10orf95, C17orf75, C1QBP, C1orf21, C1orf50, C3orf18, CA5B, CA9, CACNA1B, CACNA1E, CACNA1F, CACNA2D3, CACNG4, CACNG5, CAMK4, CAMTA1, CARD10, CATSPERZ, CBR1, CBX2, CBX8, CCDC82, CCL1, CCNJ, CCNL2, CD72, CDC25A, CDC37, CDH1, CDH11, CDH13, CDHR1, CDK10, CDK2AP1, CDKL1, CDSN, CDX2, CEL, CELA3B, CEP131, CEP152, CEP72, CFAP43, CFAP46, CFAP70, CFD, CHM, CHRD, CHRM5, CHRNA1, CHST3, CIZ1, CLASP2, CLCC1, CLEC1B, CLIP2, CLN8, CLNS1A, CLSTN3, CNIH3, CNMD, CNR2, COL15A1, COL4A5, COL6A1, COL6A2, COL9A1, CPA1, CPA3, CREB3, CRH, CRLF1, CROT, CRYAA, CRYBA2, CRYBA4, CRYBB3, CSF2, CSN3, CSRNP3, CTRC, CUEDC1, CWH43, CXCL13, CXXC4, CYP11B2, CYP2C19, CYSLTR1, CYTL1, DCAF16, DCSTAMP, DDX4, DDX60, DEFA6, DHX8, DLEC1, DLL3, DLX6, DMC1, DMXL1, DNAAF1, DNAH17, DNAJC11, DNPH1, DNTT, DOCK3, DOCK6, DPP3, DRC3, E2F8, EDN3, EEF2KMT, EFCC1, EGR2, EHD2, EIPR1, ELOA2, EMC9, ENO2, ENTPD6, EPB42, EPHX3, ERICH1, ETV3, EVPL, EXD2, EXOC6B, EXOG, F3, FAAH, FABP2, FAM107A, FAM120C, FAM163A, FAM171A1, FAM174C, FAN1, FANCE, FBXO31, FCER2, FEV, FGD6, FGF3, FIRRM, FKBP5, FMO3, FN1, FOXD3, FOXE3, FOXF1, FOXL1, FOXN1, FRZB, FSCN2, FZD5, GABRA1, GAD1, GAL3ST1, GAS1, GATD3, GCK, GCM2, GDF11, GEMIN6, GFRA4, GH1, GJA8, GK2, GLRA1, GOLGA3, GOLGA6A, GOLM1, GPATCH1, GPC1, GPD1, GPR135, GPR3, GPR85, GRIA2, GRIN2B, GSR, GTF2IRD2B, GZMH, H1-4, H1-6, H2AP, H4C7, H6PD, HAUS5, HBZ, HCRTR1, HELLS, HERC5, HESX1, HHLA2, HIC1, HKDC1, HLA-DRB4, HOOK2, HOXA1, HOXB13, HOXB8, HOXD10, HOXD12, HPX, HSF1, HSPA14, HSPB1, HYAL1, IAPP, IFI44, IFI44L, IFIT1, IFIT2, IFIT3, IFNA1, IFNA5, IHH, IL15RA, IL17B, IL26, IL36A, IL36R, IL7R, INSRR, ISG15, ITFG2, ITGB1BP2, ITIH1, IVL, JHY, KCNC1, KCNE1, KCNG2, KCNH2, KCNK15, KCNN2, KCNN3, KIF16B, KIF1C, KIR2DL5A, KIR2DS2, KIZ, KLHL41, KLK15, KLK8, KREMEN2, KRT12, KRT13, KRT14, KRT20, KRTAP4-7, KYNU, LAMA3, LAP3, LBX1, LDB2, LDHB, LGMN, LHCGR, LILRA3, LILRB5, LIPC, LMF1, LMNB2, LMOD1, LONP1, LPA, LRIG1, LRP2BP, LRRC3, LRRC32, LRRC75B, LRRN2, LRRTM4, LSAMP, LTB4R2, LY6D, LY6E, LYPD1, MAF, MAFK, MAGEH1, MAGEL2, MAP3K1, MAP4K1, MAP9, MAT1A, MATCAP2, MC2R, MCM5, MCPH1, MELTF, MEN1, MEP1A, METTL8, MGP, MINK1, MIPEP, MLANA, MLC1, MLST8, MLXIPL, MMP15, MMP19, MMP27, MNS1, MPHOSPH9, MPV17, MRM3, MRPL15, MRPL35, MRPL40, MRPL41, MRPS16, MSI1, MT1M, MTA2, MTHFD2L, MTUS2, MUC16, MUC5B, MUC6, MUL1, MX1, MYCN, MYF6, MYH15, MYO3A, NAALADL1, NALF1, NCAPD2, NDC1, NDP, NDST1, NDUFA7, NDUFC1, NEFH, NEFL, NEO1, NEU2, NFIB, NHERF2, NHP2, NID2, NIPAL2, NIPAL3, NME8, NOC4L, NOL3, NOX3, NPPB, NPPC, NPR2, NPTX2, NPY2R, NR0B1, NR2F6, NRAP, NRP2, NRTN, NRXN2, NRXN3, NT5DC2, NTF3, NUDT1, NUMA1, NVL, OAS1, OBSL1, OCEL1, ODF1, OMP, OPA3, OPN1SW, OR1A1, OR2J3, OR51E2, ORC1, ORM1, OVOL1, OXA1L, P2RX6, P3H3, P3H4, PAAF1, PBK, PCDH12, PCDH8, PCDHB3, PCDHB6, PCK1, PCSK5, PDE7B, PDE9A, PDK1, PDZK1, PEX12, PEX3, PEX5L, PHKG1, PHYHIP, PIEZO2, PIGN, PITPNM3, PITX3, PKDREJ, PKIG, PLAT, PLEKHA4, PLEKHH3, PLIN1, PLK4, PLSCR1, PLXNB3, PMEPA1, PMM2, PMP22, PMPCB, PNPLA3, POLL, POLR1E, POR, PPA1, PPL, PPP1R16B, PPP1R1A, PPP1R2C, PRDM8, PRG3, PRKAR1B, PRMT7, PRPH2, PRR16, PRRX2, PRSS12, PSD, PSORS1C1, PSPN, PTCD2, PTH, PTK6, PTPN2, PTPRG, PUS1, PYY, RAB11B, RAB1B, RAB3A, RAD54L2, RALGPS2, RAPSN, RASIP1, RASL11B, RASSF8, RBKS, REG1A, REG1B, RFC4, RFWD3, RFX4, RGCC, RGS17, RHAG, RIMBP2, RIT2, RLN2, RNASE2, RNASEH2A, RNF128, RNF2, RNF32, RNF6, ROR1, RPGRIP1L, RPL10A, RPL35, RPLP0, RPLP2, RPS12, RPS18, RPS8, RSAD2, RUNX2, RUVBL1, RUVBL2, RYR3, SAC3D1, SAMD9, SAMHD1, SAP30L, SCAND1, SCEL, SCG3, SCGB1D2, SCN8A, SCN9A, SCRT1, SDAD1, SERPINC1, SERPINF1, SERPINF2, SETD6, SFRP4, SGCA, SHB, SIM2, SLC12A5, SLC16A4, SLC18A2, SLC19A1, SLC1A6, SLC22A13, SLC22A6, SLC22A8, SLC25A22, SLC25A24, SLC25A37, SLC2A2, SLC30A4, SLC37A1, SLC47A1, SLC4A3, SLC5A12, SLC68A1, SLC9A7, SNAP25, SNED1, SNX16, SORCS3, SOX1, SOX12, SPACA9, SPATA6L, SPATA7, SPC25, SPRY2, SPSB1, SSX2B, STMN1, SULT2B1, SV2A, SYCE1L, SYN1, SYNPO2L, TACR3, TAF6, TAS2R8, TCF21, TEDC2, TEF, TEP1, TEX11, TEX28, TF, TFDP3, TG, THG1L, THOC6, THSD7A, TIE1, TJP3, TK1, TMCC2, TMEM160, TMEM255A, TNFSF10, TNNC1, TOM1L1, TOM1L2, TOP6BL, TPM2, TPSAB1, TRAPPC11, TREH, TRH, TRIM22, TRIM37, TRIM62, TRIM9, TRMT1, TRPM2, TRPM4, TRPM8, TSKU, TSNAXIP1, TST, TTC27, TTK, TTYH1, TUBB1, TUFM, TULP4, TUSC3, TXLNA, UBAC1, UBE2C, UGT2B17, URB1, USP19, USP21, USP27X, USP49, VGF, VPS52, VSX1, VWA5A, WWC1, WWTR1, XAF1, XYLB, YBX2, YEATS2, YJU2B, ZBTB14, ZBTB16, ZBTB32, ZCCHC14, ZER1, ZFHX4, ZNF10, ZNF221, ZNF235, ZNF324, ZNF334, ZNF428, ZNF442, ZNF444, ZNF7, ZNF84, ZNF862, ZSCAN12, ZSCAN31

Column: 12906_2025_4967_MOESM4_ESM.xlsx-sheet_1-gene_name
Genes (172): ACACA, ACE, ADAM17, ADIPOQ, AGER, AGT, AGTR1, AHR, AHSA1, AIMP2, ALB, APEX1, APOE, ATN1, BRINP3, BSG, CAMP, CASP1, CASP3, CASP8, CCL2, CCR5, CD14, CD36, CD40LG, CD68, CLU, COL25A1, COX8A, CRK, CRP, CSF1, CSF3, CTLA4, CTSC, CTSK, CXCL12, CXCL8, CXCR3, CXCR4, DECR1, DEFB1, DEFB103A, DEFB103B, DEFB4A, DEFB4B, DKK1, EDIL3, EGF, ELANE, ELN, ESR1, F2RL1, FBN1, FCGR2A, FCGR2B, FCGR3A, FGF2, FN1, FOXO1, FOXP3, FPR1, GABPA, GC, GCFC2, GLT6D1, GRAP2, HAP1, HIF1A, HLA-A, HLA-B, HLA-DQB1, HLA-DRB1, HMGB1, HSPA14, HSPD1, ICAM1, IFNG, IGF1, IL10, IL13, IL17A, IL17F, IL18, IL1A, IL1B, IL1RN, IL2, IL22, IL23A, IL2RA, IL33, IL34, IL36RN, IL37, IL4, IL4R, IL6, IL6ST, INPP5D, ITGAL, ITGAM, ITGB2, LEP, LTA, LTF, MAPK1, MAPK14, MBL2, MEFV, MIF, MMP1, MMP12, MMP13, MMP2, MMP3, MMP7, MMP8, MMP9, MPO, MT-CO2, MYD88, NFE2L2, NFKB1, NIN, NLRP3, NOD2, NPY, NR1I2, NTRK1, OLFM1, P2RX7, PCSK9, PLG, POLDIP2, PPARG, PRTN3, PTGS2, PTH, PTX3, RBM45, REN, RNF19A, RUNX2, S100A8, S100A9, SELE, SERPINE1, SERPINF2, SIGLEC5, SIRT1, SLC52A1, SOD2, SOST, STAT1, TGFB1, TIMP1, TIMP2, TIMP3, TLR2, TLR4, TLR9, TNF, TNFRSF11A, TNFRSF11B, TNFSF11, TREM1, UCN2, VCAM1, VDR, VEGFA, WNT5A

Column: 12906_2025_4967_MOESM6_ESM.xlsx-sheet1-name
Genes (1264): ABAT, ABCB1, ABCB11, ABCC1, ABCC2, ABCC4, ABCC9, ABCG2, ABL1, ABL2, ACACB, ACE, ACHE, ACLY, ACP1, ACP3, ACR, ACVR1, ACVR2B, ACVRL1, ADA, ADAM17, ADAM28, ADAMTS5, ADCY1, ADCYAP1R1, ADH1A, ADH1B, ADH1C, ADH4, ADH5, ADH7, ADK, ADORA1, ADORA2A, ADORA2B, ADORA3, ADRA1A, ADRA1B, ADRA1D, ADRA2A, ADRA2B, ADRA2C, ADRB1, ADRB2, ADRB3, AGTR1, AGTR2, AHR, AKR1A1, AKR1B1, AKR1B10, AKR1C1, AKR1C2, AKR1C3, AKR1C4, AKR1D1, AKT1, ALB, ALDH1A1, ALDH1A2, ALDH1A3, ALDH1B1, ALDH2, ALDH3A1, ALDH5A1, ALK, ALOX12, ALOX15, ALOX5, ALOX5AP, ALPI, ALPL, AMPD1, AMPD2, AMPD3, AMY2A, ANG, ANPEP, AOC3, APAF1, APEX1, APH1A, APH1B, APP, AR, ARF3, ARG1, ARG2, ASAH1, ASF1A, ATG4B, ATP12A, ATP1A1, ATP1A3, ATP1A4, ATP1B1, ATP1B2, ATP2A1, ATP6AP1, ATR, AURKA, AURKAIP1, AURKB, AURKC, AVPR1A, AVPR2, AXL, B4GALT1, BACE1, BACE2, BAZ2A, BAZ2B, BCAT2, BCL2, BCL2A1, BCL2L1, BCL2L2, BDKRB1, BDKRB2, BHMT, BHMT2, BMP1, BMP4, BMPR1A, BMPR1B, BMPR2, BRAF, BRD2, BRD3, BRD4, BRD7, BRD9, BRDT, BTK, C1R, C3AR1, C5AR1, CA12, CA2, CA9, CACNA1A, CACNA1B, CACNA1C, CACNA1D, CACNA2D1, CACNB1, CAD, CALCRL, CALM1, CAMK2A, CAMK2B, CAMKK2, CAPN1, CAPN2, CAPNS1, CASP1, CASP3, CASP6, CASP7, CASP8, CASR, CBR1, CBS, CCKBR, CCNA1, CCNA2, CCNB1, CCNB2, CCNB3, CCNC, CCND1, CCND2, CCND3, CCNE1, CCNE2, CCNH, CCNT1, CCR1, CCR4, CCR5, CCR6, CCR8, CCR9, CD22, CD38, CD69, CD81, CDA, CDC25A, CDC25B, CDC25C, CDC42, CDC42BPA, CDC45, CDC7, CDK1, CDK2, CDK3, CDK4, CDK5, CDK5R1, CDK6, CDK7, CDK8, CDK9, CEL, CES1, CES2, CFD, CFTR, CHEK1, CHEK2, CHRM1, CHRM2, CHRM3, CHRM4, CHRM5, CHRNA1, CHRNA2, CHRNA3, CHRNA4, CHRNA5, CHRNA7, CHRNB2, CHRNB4, CHRND, CHRNG, CHUK, CISD1, CLK1, CLK2, CLK3, CLK4, CMA1, CNOT7, CNR1, CNR2, COMT, COXFA4, COXFA4L2, CPA1, CPA3, CPB1, CPT1A, CPT2, CRABP2, CREB1, CREBBP, CRHR1, CRYAB, CSF1R, CSNK1A1, CSNK1D, CSNK1G2, CSNK2A1, CSNK2A2, CTBP2, CTDSP1, CTH, CTNNB1, CTRB1, CTRC, CTSA, CTSB, CTSC, CTSD, CTSE, CTSF, CTSG, CTSH, CTSK, CTSL, CTSS, CTSV, CXCL12, CXCR1, CXCR2, CXCR3, CXCR5, CYP11B1, CYP11B2, CYP17A1, CYP19A1, CYP1A1, CYP1A2, CYP1B1, CYP24A1, CYP26A1, CYP26B1, CYP27A1, CYP27B1, CYP2B6, CYP2C19, CYP2C9, CYP2D6, CYP2J2, CYP3A4, CYP3A43, CYP4F2, CYP51A1, CYTH2, DAGLA, DAO, DAPK1, DAPK2, DBF4, DBH, DBI, DCTPP1, DDAH1, DHCR24, DHCR7, DHFR, DHODH, DNM1, DNMT1, DNMT3A, DNMT3B, DNTT, DPP4, DPP7, DPYD, DRD1, DRD2, DRD3, DRD4, DRD5, DUSP3, DUT, DYRK1A, DYRK1B, DYRK2, EBP, EBPL, ECE1, EDNRA, EDNRB, EGFR, EGLN1, EGLN3, EHMT1, EHMT2, EIF2AK1, EIF4A1, EIF4A3, ELANE, ELAVL3, ENPEP, ENPP2, ENPP3, EP300, EPAS1, EPHA2, EPHA7, EPHB4, EPHX1, EPHX2, ERAP1, ERBB2, ERCC1, ERCC4, ERCC5, ERN1, ESR1, ESR2, ESRRA, ESRRB, ESRRG, EZH1, EZH2, EZR, F10, F12, F2, F2R, F2RL1, F2RL3, F3, FAAH, FABP1, FABP2, FABP3, FABP4, FABP5, FABP6, FADS1, FAP, FBP1, FDFT1, FDPS, FEN1, FFAR1, FGB, FGF1, FGF2, FGFR1, FGFR3, FKBP1A, FLT1, FLT3, FLT4, FNTA, FNTB, FOLH1, FOS, FPR1, FPR2, FTO, FUCA1, FUT4, FYN, G6PC1, G6PD, GAA, GABBR1, GABBR2, GABRA1, GABRA2, GABRA3, GABRA4, GABRA5, GABRA6, GABRB1, GABRB2, GABRB3, GABRG2, GABRR1, GAD2, GALK1, GALR3, GAPDH, GAPDHS, GBA1, GBA2, GC, GCGR, GCK, GCLC, GFER, GFPT1, GGCX, GGPS1, GLB1, GLI1, GLI2, GLO1, GLP1R, GLRA1, GLRA2, GLRA3, GLRB, GLUL, GNAI1, GNAI3, GNAO1, GNB1, GNG2, GNPAT, GNRHR, GPBAR1, GPR18, GPR39, GPR55, GRIA1, GRIA2, GRIA3, GRIA4, GRIK1, GRIK2, GRIK3, GRIK5, GRIN1, GRIN2A, GRIN2B, GRK6, GRM1, GRM2, GRM4, GRM5, GRM6, GRM7, GRM8, GSK3A, GSK3B, GSR, GSTA1, GSTA2, GSTK1, GSTM1, GSTM2, GSTP1, GUSB, HAO1, HCAR2, HCAR3, HCN1, HCN4, HCRTR1, HCRTR2, HDAC1, HDAC10, HDAC11, HDAC2, HDAC3, HDAC4, HDAC6, HDAC8, HDAC9, HEXA, HEXB, HIF1A, HIF1AN, HK1, HK2, HKDC1, HLA-A, HLCS, HMGB1, HMGCR, HMOX1, HPGD, HPGDS, HRAS, HRH1, HRH2, HRH3, HRH4, HSD11B1, HSD11B2, HSD17B1, HSD17B10, HSD17B3, HSD3B1, HSP90AA1, HSP90AB1, HSP90B1, HSPA1A, HSPA5, HSPA8, HSPD1, HSPE1, HTR1A, HTR1B, HTR1D, HTR2A, HTR2B, HTR2C, HTR3A, HTR6, HTR7, HTT, IARS1, ICAM1, ICMT, IDH1, IDO1, IGF1R, IGF2R, IGFBP1, IGFBP3, IGFBP4, IGFBP5, IKBKB, IKBKE, IKBKG, IL1B, IL2, IL6, IL6ST, ILK, IMPDH1, IMPDH2, INCENP, INSR, INSRR, IRAK4, ITGA3, ITGA4, ITGAL, ITGB1, ITGB2, ITGB7, ITK, JAK1, JAK2, JAK3, JUN, KARS1, KAT2A, KAT2B, KAT5, KCNA1, KCNA2, KCNA3, KCNA4, KCNA5, KCNB1, KCND3, KCNE1, KCNH2, KCNH3, KCNJ11, KCNJ3, KCNJ5, KCNJ6, KCNK2, KCNK3, KCNK9, KCNMA1, KCNN1, KCNN2, KCNN3, KCNN4, KCNQ1, KCNQ2, KCNQ3, KDM1A, KDM2A, KDM3A, KDM4A, KDM4B, KDM4C, KDM4D, KDM5A, KDM5B, KDM5C, KDM6A, KDM6B, KDR, KIF11, KIF20B, KIT, KLF5, KLK5, KLK7, KLKB1, KMO, KMT2A, KRAS, KYNU, LANCL2, LAP3, LCK, LCN2, LDHA, LDHB, LGALS1, LGALS3, LGALS4, LGALS7, LGALS7B, LGALS8, LGALS9, LIG1, LIMK1, LIMK2, LIPA, LIPE, LIPF, LNPEP, LOX, LPAR1, LPAR2, LPAR3, LPAR4, LPAR5, LPAR6, LRRK2, LSS, LTA4H, LTB4R, LYN, LYPLA1, LYPLA2, MAG, MALT1, MAOA, MAOB, MAP2, MAP2K1, MAP2K2, MAP2K4, MAP2K7, MAP3K11, MAP3K14, MAP3K7, MAP3K9, MAP4K4, MAPK1, MAPK10, MAPK11, MAPK12, MAPK13, MAPK14, MAPK15, MAPK3, MAPK8, MAPK9, MAPKAPK2, MAPKAPK3, MAPKAPK5, MAPT, MARK1, MAT1A, MAT2A, MAT2B, MB, MBL2, MC4R, MCHR1, MCL1, MDH1, MDM2, MERTK, MET, METAP1, METAP2, MGAM, MGLL, MGMT, MIF, MITF, MKNK1, MKNK2, MLYCD, MME, MMEL1, MMP1, MMP12, MMP13, MMP14, MMP16, MMP2, MMP26, MMP3, MMP7, MMP9, MPC2, MPG, MPI, MST1R, MT-ND1, MT-ND2, MT-ND3, MT-ND4, MT-ND4L, MT-ND5, MT-ND6, MTAP, MTHFR, MTNR1A, MTNR1B, MTOR, MTR, MTRR, MYLK, MYOC, NAAA, NAMPT, NCOA1, NCOA2, NCOA3, NCOR2, NCSTN, NDUFA1, NDUFA10, NDUFA11, NDUFA12, NDUFA13, NDUFA2, NDUFA3, NDUFA5, NDUFA6, NDUFA7, NDUFA8, NDUFA9, NDUFAB1, NDUFAF1, NDUFAF3, NDUFAF4, NDUFB1, NDUFB10, NDUFB11, NDUFB2, NDUFB3, NDUFB4, NDUFB5, NDUFB6, NDUFB7, NDUFB8, NDUFB9, NDUFC1, NDUFC2, NDUFS1, NDUFS2, NDUFS3, NDUFS4, NDUFS5, NDUFS6, NDUFS7, NDUFS8, NDUFV1, NDUFV2, NDUFV3, NEK2, NEK6, NEU3, NEU4, NFE2L2, NFKB1, NGFR, NISCH, NLRP1, NLRP3, NMBR, NMUR1, NMUR2, NOD1, NOD2, NOS1, NOS2, NOS3, NOTCH1, NOX4, NPC1L1, NPEPPS, NPY5R, NQO1, NQO2, NR0B1, NR0B2, NR1D1, NR1H2, NR1H3, NR1H4, NR1I2, NR1I3, NR2F2, NR3C1, NR3C2, NR4A1, NRAS, NT5E, NTRK1, NTRK2, NTRK3, NUAK1, NUDT1, ODC1, OGT, OPRD1, OPRK1, OPRL1, OPRM1, OTC, OXER1, OXTR, P2RX1, P2RX7, P2RY1, P2RY10, P2RY12, P2RY14, P2RY2, P2RY4, P2RY6, P3H1, P3H2, P4HA1, P4HB, PABPC1, PADI4, PAFAH1B2, PAK4, PAM, PARP1, PARP10, PARP15, PARP2, PARP3, PARP4, PASK, PAX8, PCSK7, PDCD4, PDE10A, PDE11A, PDE1A, PDE1B, PDE2A, PDE3A, PDE3B, PDE4A, PDE4B, PDE4D, PDE5A, PDE7A, PDE7B, PDE9A, PDF, PDGFRA, PDGFRB, PDK1, PDK2, PDK3, PDK4, PDPK1, PER2, PFKFB3, PGA5, PGAM1, PGD, PGGT1B, PGK1, PGM1, PGR, PHF8, PHGDH, PHLPP2, PIK3C3, PIK3CA, PIK3CB, PIK3CD, PIK3CG, PIK3R1, PIM1, PIM2, PIM3, PIN1, PIN4, PKM, PKN1, PLA2G1B, PLA2G2A, PLA2G4A, PLA2G4B, PLA2G5, PLA2G6, PLA2G7, PLAA, PLAT, PLAU, PLCG1, PLCG2, PLD2, PLEC, PLG, PLK1, PLK2, PLK3, PLK4, PNLIP, PNMT, PNP, POLA1, POLB, POLH, POLI, POLK, POLL, POLM, PPARA, PPARD, PPARG, PPIA, PPIB, PPID, PPM1A, PPM1B, PPOX, PPP1CA, PPP1CC, PPP2CA, PPP2CB, PRCP, PREP, PRKAB1, PRKACA, PRKCA, PRKCB, PRKCD, PRKCE, PRKCG, PRKCH, PRKCQ, PRKCZ, PRKDC, PRNP, PRSS1, PRTN3, PSEN1, PSEN2, PSENEN, PSMB1, PSMB5, PSMD14, PTAFR, PTGDR, PTGDR2, PTGER1, PTGER2, PTGER3, PTGER4, PTGES, PTGFR, PTGIR, PTGR1, PTGS1, PTGS2, PTK2, PTK2B, PTK6, PTPN1, PTPN11, PTPN13, PTPN2, PTPN6, PTPN7, PTPRA, PTPRC, PTPRF, PTPRG, PTPRS, PYGL, PYGM, QPCTL, QRFPR, RABGGTA, RABGGTB, RAC1, RAD52, RAF1, RAPGEF4, RARA, RARB, RARG, RASGRP1, RASGRP3, RBP4, RCE1, RCOR1, RCOR3, RELA, REN, RET, REV1, RGS4, RGS8, RHO, RHOA, RNASE1, RNASEH1, ROCK1, ROCK2, RORA, RORC, ROS1, RPS6KA2, RPS6KA3, RPS6KA5, RPS6KB1, RPS6KB2, RXFP1, RXRA, RXRB, RXRG, RYR2, S100B, S1PR1, S1PR2, S1PR3, S1PR4, S1PR5, SAE1, SCD, SCN2A, SCN4A, SCN5A, SCN9A, SDHA, SDHB, SDHC, SDHD, SELE, SELL, SELP, SENP6, SENP7, SENP8, SERPINA6, SERPINE1, SETD7, SETDB1, SF3B3, SHBG, SHH, SI, SIGMAR1, SIRT1, SIRT2, SIRT5, SLC10A1, SLC10A2, SLC13A5, SLC15A1, SLC16A1, SLC18A2, SLC18A3, SLC1A1, SLC1A2, SLC22A1, SLC22A2, SLC22A3, SLC22A4, SLC22A5, SLC22A6, SLC22A7, SLC25A20, SLC27A1, SLC27A4, SLC2A1, SLC2A4, SLC37A4, SLC5A1, SLC5A4, SLC6A2, SLC6A3, SLC6A4, SLC6A9, SLC7A5, SLC8A1, SLC9A1, SLCO1A2, SLCO1B3, SMAD3, SMO, SMPD1, SMPD2, SNCA, SOAT1, SORD, SPHK1, SPHK2, SPPL2A, SPR, SPTLC2, SQLE, SRC, SRD5A1, SRD5A2, SREBF2, SSTR1, SSTR2, SSTR3, SSTR4, SSTR5, ST3GAL1, ST3GAL3, ST6GAL1, STAT1, STAT3, STAT6, STIM2, STK17B, SUV39H1, SYK, TAAR1, TACR1, TACR2, TACR3, TAS1R1, TAS1R2, TAS1R3, TAS2R31, TBK1, TBXA2R, TBXAS1, TCF4, TDP1, TDP2, TEK, TERT, TGFBR1, TGFBR2, TGM2, TH, THRA, THRB, TK1, TKT, TLR1, TLR2, TLR4, TLR7, TLR8, TLR9, TMEM97, TNF, TNFRSF1A, TNKS, TNKS2, TNNC1, TNNI3, TNNT2, TOP1, TOP2A, TOP2B, TP53, TPI1, TPMT, TRPC1, TRPC3, TRPC6, TRPM2, TRPM8, TRPV1, TRPV4, TSPO, TTK, TTL, TTR, TUBB, TUBB1, TUBB3, TXNRD1, TYK2, TYMS, TYRO3, UBA2, UBE2D3, UBE2I, UBLCP1, UCHL1, UCKL1, UGCG, UGT1A1, UGT2B7, UNG, UPP1, UQCRB, UQCRC1, UQCRH, USP10, USP13, USP5, USP7, USP9X, VAV1, VCAM1, VCP, VDR, VEGFA, VHL, VKORC1, WEE1, WNT3A, WRN, XBP1, XDH, XIAP, XPO1, YARS1, ZAP70
